Gene lists read by software from the paper's tables and supplementary files (Rummagene). Names were converted to human gene symbols, whatever the organism studied; row order is not kept.

Genes (36): RPS2 TMEM126B GYG1 MFF POLR2C GAPDH MATR3 SARAF HSPE1 RPL17 SNRPC RPL10 SKA3 TDG GPC2 ZNF664 UQCR10 TYRO3 NACC1 FBXL5 RPL37A MTMR2 TPI1 LAPTM4B COX7C GCSH PPIA EIF3A PRELID3B GADL1 RPL22 CBX3 MCTP2 RPLP0 SET ADISSP
Column: gb-2013-14-3-r22-S1.XLS-Table_S2-Unnamed_4
Caption: a catalog of insertions detectable by our method using the data available through the **1**  Additional file 1See Supplemental Data (Additional file 3) for individual table and column descriptions  Click here for file

Genes (14): ROCK2 VWA3A CPA6 ENOX1 CDC123 LRCH1 DDX10 GPBP1 TFRC AVEN MAP2K5 CCDC32 MAP3K3 PTN
Column: gb-2013-14-3-r22-S1.XLS-Table_S2-Unnamed_8

Genes (26): TPI1 SET MFF RPLP0 PPIA SKA3 RPL36 STMN1 POLR2C SARAF PTMA TRIM59 UQCR10 GCSH MCTP2 TYRO3 EIF2S3 LAPTM4B PHF10 HSPE1 TDG RPS3A ZNF100 PPP1CC ZNF664 CBX3
Column: gb-2013-14-3-r22-S1.XLS-Table_S4-Unnamed_4

Genes (12): ROCK2 RAP1A DDX10 ZNF674 MAN1C1 CPA6 CFAP276 TMEM135 ENOX1 PTN PIP4K2A CCDC32
Column: gb-2013-14-3-r22-S1.XLS-Table_S4-Unnamed_7

Genes (47): PHF10 EIF2S3 GCSH RPL37A RPL22 RPLP0 GAPDH PTMA RPL10 ADISSP PRELID3B SELENOT RPL36 ZNF664 TPI1 GYG1 MYH11 RPS3A MTMR2 NACC1 MFF MCTP2 SNRPC COX7C SARAF RPS2 STMN1 MATR3 TYRO3 PPP1CC EIF3A POLR2C HSPE1 SET LAPTM4B UQCR10 RPL17 GADL1 ZNF100 TDG CBX3 TRIM59 PPIA TMEM126B FBXL5 SKA3 GPC2
Column: gb-2013-14-3-r22-S1.XLS-Table_S5-Unnamed_4

Genes (19): PTN ROCK2 CDC123 TMEM135 ZNF674 AVEN RAP1A CPA6 MAN1C1 CCDC32 MAP2K5 MAP3K3 GPBP1 ENOX1 PIP4K2A DDX10 LRCH1 TFRC VWA3A
Column: gb-2013-14-3-r22-S1.XLS-Table_S5-Unnamed_7

Genes (9): GCSH VTI1B RPS10 ITGB1 ACBD7 DHFR RPS26 EEF1A1 RPL36A
Column: gb-2013-14-3-r22-S1.XLS-Table_S7-Unnamed_4

Genes (45): TDG FBXL5 PPIA MCTP2 SET LAPTM4B SARAF RPL36 GADL1 TYRO3 RPLP0 TRIM59 SNRPC RPL17 SKA3 RPL37A NACC1 POLR2C GAPDH STMN1 MFF GPC2 MTMR2 ZNF100 RPS2 CBX3 TPI1 ZNF664 RPL22 RPS3A PTMA RPL10 HSPE1 EIF3A ADISSP TMEM126B UQCR10 COX7C EIF2S3 PHF10 GCSH GYG1 PRELID3B MATR3 PPP1CC
Column: gb-2013-14-3-r22-S1.XLS-Table_S8-Table_S8_Functional_classification_of_GRIP_progenitor_genes

Genes (19): GEMIN8 CTTN PHF23 GPN1 DCAF4L2 NCBP2 SDHB UBA2 VAPA TRA2A NDUFB8 EIF3F RPL14 CCT8 ZNF492 NUCKS1 ECT2 RPL30 FUT1
Column: gb-2013-14-3-r22-S1.XLS-Table_S9-Unnamed_4

Genes (190): C1S SQLE TUBA1C RFPL3 HYAL3 AKR1A1 RMI1 GABRD COQ8B CAMK2N2 NDUFV3 USP13 IGSF21 ZNF160 TMEM97 SLC10A6 TSPAN33 SDC2 OSBPL6 SLC66A2 HSPA9 METTL15 NCK1 CALB2 TBC1D9B GATA3 TCEANC PGAP1 OR1L1 MELTF SCD5 AFAP1 RCC1L MFAP3 SLC7A11 GCAT HTR2B CEBPB NOL4 TREX2 GPRC5B SAMD15 SETDB2 NTS PCDHAC1 CYP2J2 BACE2 RABEP1 SLC38A8 IDUA ESRP2 KRR1 GPX4 HINT3 DNM3 HARBI1 MTHFD2 CSDC2 MED1 SLC20A1 CCR1 GLB1 ARPC1B TMTC2 ZC3H13 GPAM KIF4B KCNK9 SIM1 ZSCAN31 STX4 RTEL1 C1orf216 NIBAN1 ZNF782 BRPF1 RPS6KA5 MNT PSMB10 PLCH2 SSH2 KLC4 BKGD BCCIP CAPRIN1 CORO1C CD300C THOP1 RASD2 MYORG C2orf69 RAB3IP LRP1B UBE4A CDC20B CDCA2 AGTPBP1 DAZ1 JAGN1 ESPN KDSR TUBGCP3 ITPKC ABHD13 AKAP12 TNNT2 TMEM82 ENTR1 SLC6A16 IL34 CPXM2 EREG PPP2R2A SIRPB1 OR7G2 UNKL ARL11 LTAP1 CLPP SLC43A1 LRTM2 PSMD2 DNAI1 CHD1L BLOC1S1 LUZP1 PAPSS1 PTPN9 ZIC5 CAMK1G SLC17A5 HIPK1 ZBTB48 MAD2L1 FBXO5 DHX38 SYT10 SLC17A7 RAB11B ALAS1 VPS37A TSNARE1 GRM2 ZNF84 ZNF264 MRPS6 FNTB STRC ZBTB14 HFE TBC1D22B GRHL1 MATCAP1 RIOX2 SAP130 ZNF28 AURKB C18orf63 SLC38A12 ARID5B ANKEF1 BMP15 COL19A1 MKX DENND11 ESRRA MYOZ1 GDPD3 NUP210 IBA57 SLC45A1 CRYL1 SUMF2 ARFGEF3 TLK2 OR7D2 FSTL5 ZFP37 FPR3 RAB15 SNX10 MAS1 S100PBP GABRE TASOR ADAM20 DCAF1 DCAF4 HES1 SLC6A8
Column: gb-2013-14-3-r22-S1.XLS-Table_S11-Table_S11_Gene-wise_detection_of_simulated_GRIPs_in_a_60x_alignment

Genes (43): LAPTM4B MYH11 ADISSP RPL36 STMN1 TPI1 GCSH RPL17 TMEM126B RPS2 HSPE1 MTMR2 PPIA TDG GYG1 RPL37A RPLP0 SARAF CBX3 SET POLR2C UQCR10 PTMA NACC1 SELENOT PPP1CC EIF2S3 GPC2 RPL10 COX7C SKA3 FBXL5 GAPDH MCTP2 MFF TRIM59 ZNF100 ZNF664 TYRO3 PRELID3B RPS3A PHF10 RPL22
Column: gb-2013-14-3-r22-S1.XLS-Table_S12-Unnamed_2

Paper: PMC3663115
